Paper: PMC5578064
Gene lists read by software from the paper's tables and supplementary files (Rummagene). Names were converted to human gene symbols, whatever the organism studied; row order is not kept.

Column: ijms-18-01674.nxml--Transcript
Caption: selected transcripts, the results obtained via microarray and quantitative real-time PCR (RT-qPCR) were analyzed (**Table 5**)  Comparison of microarray and quantitative real-time PCR (RT-qPCR) results for selected transcripts to verify microarray data; Fold change (FC)Gene SymbolITGA5NR1H4SLC1A4SLC7A9SQLE
Genes (5): ITGA5 NR1H4 SLC1A4 SLC7A9 SQLE
